Gene lists read by software from the paper's tables and supplementary files (Rummagene). Names were converted to human gene symbols, whatever the organism studied; row order is not kept.

Genes (23): AP1S3, BMPR1B, CRPPA, DCAF17, EDN1, EDNRB, EOGT, FGF10, HIBCH, HTR1A, HTR2A, IL18, LCA5, MID2, PGAP1, PIGL, POT1, RP9, SLC1A3, STT3A, TSHR, XPR1, ZFHX4
Column: elife-58331-supp4.xlsx-Module_16-Hit_in_Query_List
Caption: that is consistent between SD and RS conditions. The GO of these shared modules (**Supplementary file 4**)  GO for gene modules identified by weighted correlation network analysis (WGCNA).(1) Intermodular connectivity across modules, (2) genes associated with each module (3-61) GO for genes within each module

Genes (6): CRYAB, GLB1, KCNA1, KIFBP, SARS1, TMEM38B
Column: elife-58331-supp4.xlsx-Module_40-Hit_in_Query_List

Paper: PMC7490011
